Paper: PMC5742539 (part 1 of 3)
Source: Rummagene, which extracts columns of genes from supplementary tables. Genes are given as human symbols even where the study used another organism, and not in the table's order.

Column: NIHMS74832-supplement-Supplementary_tables_12-24.xlsx-13-tissue-spec-gene
Caption: method18 we detected 3,778 genes with expression-modifying genetic variants, termed eGenes, at FDR 10% (**Supplementary Table 12**)
Genes (701): HELB, TUT7, RESF1, ATP6V0A2, TNFRSF9, TAFA5, CHLSN, RAB17, TMLHE, RPL23, SLC30A8, KCNA1, CDK16, SV2C, ZNF718, CA10, PUS7L, TLR10, RPS2, UTS2B, LRIT2, SMIM10L1, REPS2, ZNF350, RORA, LTN1, GATAD2B, FADS2, ARHGEF9, NHSL3, NUP210, FAM222B, ZRSR2, SLC25A29, SALL1, ATF6, MPLKIP, FAT1, ETS2, ZNF331, SHPK, ZFX, MRPS21, DYNC2LI1, ZNF594, ALDH4A1, AKT3, ZNF446, ARID4A, PSMD9, RPGR, ATOSA, DNASE1, MYO7A, KCNH1, SUDS3, CBLN2, GABRQ, ZSCAN12, ELF4, CEBPZOS, NEFL, ADPGK, CHORDC1, PDIA3, GALR1, ATP9A, SLC25A43, ZPLD1, FBXO36, RPL17, U2AF1L4, SHOX2, ZNF883, SATL1, MAN2A1, APPL2, CSNK1G3, CLDN1, ZDHHC21, PBX2, RGS5, GUCY1A2, ELP1, MAGEL2, NR5A2, VEZT, DAG1, PLEC, PCDHB16, PTTG1IP, EXOSC8, PDLIM2, H2BW2, RSPH3, AP1S2, EIF2B1, LYL1, RAB11FIP4, SNCG, CPXM2, UPK3BL1, PCDHGA10, ZNF559-ZNF177, KDM2B, SOD3, PCMT1, ZNF71, COL4A5, TRMT9B, SLC15A4, UQCRHL, ABCC5, IP6K3, IL1R1, KRAS, PEG10, ZNF254, SPMIP6, ZNF597, EIF2S3, FRMPD3, RFPL3, CITED4, GCOM1, HDX, IGF2, PDXK, COLGALT2, H2AZ2, CSTF2T, B3GALT4, PLEKHJ1, KCNQ2, SCYL2, JCAD, SOX11, PRELID3B, HSFX2, MON2, MICOS10, TMEM263, MCF2L, DNAJC30, POFUT1, GOLGA6L10, ST8SIA3, FGD4, LGALS8, SVBP, DKK3, DNM1L, ZNF501, SNRPN, ASXL1, ZDBF2, ARSG, YARS1, IGSF8, ZNF610, TPPP, ERVV-2, UQCRB, GAPDH, GLRA2, LOC400499, ARMH4, PRRC2C, COBL, PDK3, PRKX, GNL3L, ATP11C, USP11, CERK, BLTP1, MFAP3, DBNL, RIMS3, C12orf57, GALNT8, ZNF585A, PPP1R12B, GRIN3A, CPNE5, UBC, ZNF527, ZNF605, SLC25A3, ZBTB21, RTL8B, BARD1, NLGN4X, CD151, ZNF280D, WDR43, ZNHIT3, LMAN1, DGKD, PRICKLE1, ATG4A, BTNL2, SIK1, DRAM1, CFAP206, ABCD2, RTP5, CDKL2, SDCCAG8, GRB10, NSMCE1, ZHX3, ZNF596, COL18A1, NBPF9, SYT2, SALL4, RBM41, ZNF577, UBE2T, TRIM6, PRDX4, OLA1, RAB40B, SGO2, NBPF1, SNCA, ENTPD5, CRCP, C12orf42, PCDHB2, EFHC2, VCPKMT, GNAT3, AKAP13, TNC, RRM2B, ZNF268, FSIP2, GALNT15, CHFR, TDRKH, ZNF283, ADRM1, BAG6, RAB40AL, ZNF765, KLHL8, SKA3, GCN1, ZNF554, ANAPC1, SYAP1, STPG1, CNTN6, CFAP184, SCAF11, KCNJ5, MAN2A2, RIMBP2, FOS, P2RX7, ZNF677, PCDHA4, NUP62CL, SERPINB9, CTSD, PRODH, KCNE1, THSD7B, DLL3, MED30, ZNF558, NES, SEPTIN4, MAGEC3, ZNF664, KANSL1, TM9SF4, ABCB8, OR2L13, CMAS, CHST3, DOK7, TSC22D3, ALDH1B1, ADAM23, DSTYK, TTLL9, NUPR2, OSTN, NDUFA9, RPL3, RPL31, ARL17A, ARSD, MAPKBP1, LRRN1, ATP6AP2, MLXIP, GOPC, RPL37, MVB12B, NLRP2, MAGEB17, ATP6V1G2, CCDC184, SRP9, TXNL4A, EML6, MYO5A, DNMBP, LDLR, INPP5F, SMG6, SLC6A17, SYS1, WHAMM, TIMM23B, CNST, ARHGAP28, ADAMTS17, SMTNL2, CUEDC1, MRPL42, PRRC2A, FABP6, ACSL4, RNF115, TCTN2, ZNF772, ZNF135, TMEM86B, CFLAR, PLEKHG4B, C14orf132, FER, TFPT, PRLHR, PLXNA1, CASK, FDXACB1, ATP1B3, ACSBG1, ITGA11, GPATCH2, SSTR1, CCDC163, CCNJL, TXNDC5, SRPX, MC1R, HEG1, PROX2, ENTPD1, ZNF615, ZNF701, VSNL1, GAREM1, G6PC3, NAV1, KSR1, TYW1B, MYH14, BCAT1, DNAJC25-GNG10, NHS, WDR45B, VIM, GMPPB, CMC2, VEGFD, TIMELESS, XXYLT1, ITIH4, ATP11A, RAB5A, PSMD10, MRPL23, GYG2, TXNRD2, SMIM26, TPI1, TUFT1, UNC5C, CCDC169-SOHLH2, TMEM47, USP8, STX7, SYNDIG1L, MAPK13, PPIG, LYAR, JPH4, MMP20, ZFYVE27, PTPRN2, TUBGCP5, NFKBIE, C18orf32, HSPA8, SLCO1B1, TLCD4-RWDD3, TPBG, PARP1, MPP3, GRPR, KLHL9, POLR1D, PPARGC1B, SPAG17, HEATR1, NOL4L, CHMP3, SLC2A13, PREX2, GMPR, UBA1, SEC63, POLR2B, RNASEH2C, TMEM164, KCNJ12, FKBP15, PHF21A, PLEKHH1, HAPLN1, RTBDN, BAALC, PARM1, FAT4, MYLK4, KIAA0319, CPSF6, TRIL, PPP1R15A, FAM135B, CRACD, USP14, GOLGA8B, TSPYL5, PLXNA4, RTL9, FMN1, RAB3B, DLST, GOLGA6L9, NHLH2, GAL3ST3, NBAS, ADIPOR2, BRD1, ERMAP, CX3CL1, H2BW1, KRABD2, GREM1, RBBP7, GARIN1B, SRPRA, ITGA1, SETD4, PDE4DIP, FN1, NACC2, TYRO3, ZNF140, ACAN, AGAP9, ZNF229, SPOCK2, OR2W3, SUMF1, GABRE, CTPS2, C1GALT1, SDHA, ALOX5AP, ADAP2, WIPI2, SLC6A6, MED14, WNK1, YWHAE, PREX1, PLEKHA6, UBE3A, NFAM1, GNA11, SPRN, LACTB, AJAP1, PABPC5, BBS1, KIF21B, CRACR2A, DNAAF19, GALNT10, CNOT7, NPY4R2, STAB1, FAXC, ABAT, DNAL1, ZFP64, AKAP1, ZFHX3, ZNF714, OR2D2, ZNF211, POLR2L, EPPK1, AMOT, KCNC3, PIR, ATP8B3, MORC4, PABIR3, IL11, PTMA, RPL28, CDC42SE1, FRMD3, CDHR1, TVP23C-CDRT4, DDX18, CT55, LUZP1, SGTB, CACNA1H, DNAJA4, SHISA6, CYBA, ACSF3, XKR7, PCDHB15, ADGRF5, TRIM14, LAMA5, SPARC, FBLN2, RPS6KA3, DNLZ, DDX19A, PAXX, IFNAR2-IL10RB, NBPF26, MEOX2, PLS3, PIGK, STRADA, SEMA4G, KIF3B, ZNF285, MYZAP, CYBRD1, LRPAP1, IPCEF1, NOP9, KANK4, ABL1, HSFX1, TAB2, UTS2, RAB9A, BCAR1, CRAMP1, HAS3, TUBB, LGI2, ZNF22, APOO, GLYR1, TKT, ABHD10, PPP1R1C, AMMECR1, PRDM16, ZNF561, POLL, PLAGL2, ZC3HAV1, SCN9A, C15orf40, LRRC56, CCDC102B, MAPT, PXMP4, CERS1, TP53AIP1, CHD4, TRA2A, SHC2, FOXP3, VAT1L, TGFB1, C12orf43, OSGIN1, ZNF816, FTO, MUC16, IL7R, PIK3C2B, EAF1, CDC42EP2, ENAH, TMEM132B, CA8, UHRF1, PRPS1, RHOXF1, EIF1AX, TMEM131L, UGCG, F11R, DCX, STARD7, XPO7, UBE3B, RASL10B, ZNF429, IL37, RAB27A, CDSN, KIAA0513, RNF32, ZFP2, NCKAP5, ZNF562, DUSP3, SLC1A4, ZNF780B, SERPING1, TXLNG, HM13, ARMC1, SPOPL, CLEC7A, IFITM10, SERPINI1, ZNF549, GRIK4, STX2, CCPG1, NXT2, ZNF844, NCOR2, PXDNL, ARB2A, EIF5, REST, CHD1, SYNJ1, PLAGL1, IGF1R, ZNF280C, GNG4, ZNF860, NCAPD2, TMEM186, SPAST, SERPINA9, ATF7IP, DLK2, ZNF730, CXCL11, RPS29, OBSCN, HAS1, ZNF177, TNPO1, RANBP6, ZFYVE1, CCDC38, AKR1A1, SHISA3, SPMIP4, ALG10B, TRIM4, PSME3IP1, EIF1B, TNR, HSPA1A, LRP6, SART3, CD36, COL2A1, ALDH1L2, SH3KBP1, ZNF354C, NAPB, PAK3, PGBDF, B3GAT2, FBXO4, SDAD1, CFAP263, ACIN1, TNFRSF10C, GPAT4, FCGBP

Column: NIHMS74832-supplement-Supplementary_tables_12-24.xlsx-13-tissue-spec-HGNC_symbol
Caption: method18 we detected 3,778 genes with expression-modifying genetic variants, termed eGenes, at FDR 10% (**Supplementary Table 12**)
Genes (705): TXNL4A, SLC25A43, G6PC3, MEOX2, KANK4, ZNF285, ATP6V0A2, POLR1D, GMPPB, ITGA1, RAB9A, SERPING1, ARID4A, SDAD1, ARSD, ADAMTS17, PBX2, SMTNL2, ADAP2, KLRC4-KLRK1, HSFX2, CNOT7, TMEM131L, ZFP2, TMEM47, TIMM23B, SCAF11, ACSF3, IFITM10, B3GAT2, CMC2, TDRKH, TXNRD2, DNMBP, FAM222B, RANBP6, NFKBIE, SCYL2, PIGK, CDC42SE1, GYG2, CMAS, NBAS, ZNF549, KSR1, CCNJL, CTPS2, PLEKHH1, EAF1, MAN2A1, TXNDC5, TRA2A, RORA, AJAP1, CDC42EP2, CTSD, ATP6AP2, FOXP3, KIAA0513, GLRA2, ADGRF5, LRP6, AKT3, TMEM186, ABAT, RAB3B, CCDC163, ZNF561, OLA1, DKK3, MYLK4, SVBP, TPPP, RPL17, POLR2B, SYAP1, SRPRA, BBS1, SALL4, XXYLT1, F11R, VIM, STX7, SOD3, RPL23, ZNF816, SKA3, ZNF527, TYRO3, MED14, TGFB1, NES, ACSBG1, EML6, C12orf42, SLC25A29, PUS7L, NAV1, OR2D2, CASK, HAS1, EIF2B1, VEGFD, KCNJ5, RAB5A, ADIPOR2, SHISA3, C18orf32, TPI1, APOO, ENAH, SHC2, H2AZ2, PTPRN2, PRRC2C, ZBTB21, KCNC3, GALR1, ZNF280D, SMG6, ACTL10, TRMT9B, KCNH1, MAN2A2, TUT7, EXOSC8, SPAST, BTNL2, LACTB, ZNF331, PRODH, CYBRD1, INPP5F, ATP9A, ZNF597, NOL4L, ZPLD1, ZNF71, PIK3C2B, SGTB, SEPTIN4, ELF4, DOK7, POFUT1, KRABD2, NBPF1, PSMD10, CCPG1, ZNF577, ZNF780B, RPL31, ZNF883, GABRE, GAL3ST3, ZNF135, GOLGA6L9, CPSF6, HSFX1, CFAP206, MUC16, VEZT, ALG10B, AP1S2, ARL17A, MPP3, TVP23C-CDRT4, CITED4, SNCG, SNRPN, B3GALT4, RPS29, TXLNG, FTO, CHMP3, UBE2T, REST, OR2L13, ZC3HAV1, ZNF677, PLEC, PLEKHA6, TTLL9, HSPA8, ZFP64, PLEKHG4B, ETS2, PRELID3B, FBLN2, TLCD4-RWDD3, ZNF268, H2BW1, EFHC2, MICOS10, JCAD, BARD1, ZNF283, MAPK13, TUBB, IP6K3, IL1R1, MRPS21, SPARC, KCNJ12, UBE3B, CNTN6, IGSF8, FABP6, RAB40AL, DSTYK, LRIT2, GNL3L, MED30, DUSP3, POLR2J2, WHAMM, HAPLN1, DAG1, PRLHR, MVB12B, CLDN1, EIF1B, ZHX3, UNC5C, PXMP4, ENTPD1, CPXM2, THSD7B, TMLHE, CCDC102B, MAPT, ANAPC1, BAALC, MLXIP, DLK2, NXT2, BAG6, RTL8B, PHF21A, IGF2, RPGR, CHLSN, PDIA3, ERVV-2, ZNF559-ZNF177, NFAM1, GNG4, DDX19A, USP14, NUP210, PPP1R15A, CT55, MAPKBP1, ZNF350, SART3, NEFL, FMN1, DLL3, RIMS3, SALL1, SPAG17, PPIG, C14orf132, NOP9, LRRN1, FDXACB1, RPS6KA3, PLEKHJ1, GPATCH2, GABRQ, MAGEB17, ALDH1B1, UGCG, EIF1AX, PREX2, CFLAR, ST8SIA3, PAXX, DYNC2LI1, CHFR, HM13, DNAAF19, CRACR2A, MRPL42, GREM1, NR5A2, PDLIM2, CUEDC1, TSC22D3, NUP62CL, FBXO4, ZFYVE27, CXCL11, PEG10, ATF7IP, KIAA0319, PPP1R1C, RAB11FIP4, FGD4, PDE4DIP, FAT1, GATAD2B, ABL1, PABIR3, KIF21B, ZNF605, PCDHB16, TAFA5, GPAT4, AMMECR1, DNAJC30, VCPKMT, PRDX4, PCDHB2, ITGA11, PCDHGA10, EIF2S3, UBC, ADPGK, FKBP15, ITIH4, ZNF446, ZNF664, RNASEH2C, CSTF2T, DNASE1, LTN1, FAT4, CRACD, RAB17, WDR45B, PREX1, SYS1, DBNL, ZNF594, RRM2B, UQCRB, TRIM14, FOS, NPEPL1, KLHL9, ACSL4, STPG1, ATP11C, BCAR1, PIR, TYW1B, ERMAP, ZNF596, GARIN1B, ZNF772, TCTN2, AGAP9, LUZP1, ABHD10, GCN1, SATL1, MORC4, FER, TSPYL5, UHRF1, PARM1, CD151, ATG4A, SRPX, CDHR1, RBM41, GMPR, ARSG, PGBDF, FRMD3, ADRM1, ACAN, HELB, TLR10, SPMIP6, ZSCAN12, MFAP3, RNF115, MYZAP, ZNF22, C12orf43, MRPL23, CCDC184, UBE3A, ZNF354C, U2AF1L4, RGS5, HSPA1A, DRAM1, PLXNA1, AKAP1, OR2W3, SHPK, RHOXF1, OSTN, STX2, SDCCAG8, ZNF558, ZNF501, NACC2, PRKX, CERK, TM9SF4, CNST, ENTPD5, TUFT1, SLC30A8, ZNF562, KCNA1, TMEM86B, DNLZ, CDKL2, RBBP7, FBXO36, MON2, ZNF860, EIF5, SUMF1, SETD4, CSNK1G3, ARHGEF9, RPL28, SYNDIG1L, ZDHHC21, MYO18A, SIK1, KRAS, PRDM16, FAXC, SNCA, ZNF610, NBPF26, FAM135B, ARMC1, AMOT, BRD1, SERPINB9, SPOCK2, ZNF844, TNFRSF10C, CA10, TUBGCP5, COLGALT2, NHLH2, PLS3, RIMBP2, LAMA5, RAB27A, STRADA, DGKD, APPL2, RNF32, GRB10, CHD4, MAGEL2, RASL10B, HEG1, GAREM1, ATF6, GOPC, NBPF9, ALDH4A1, HDX, ACIN1, CA8, GRIK4, FADS2, ZNF280C, POLL, PROX2, PCMT1, NLRP2, LGI2, MYO7A, CPNE5, RAB40B, STARD7, NDUFA9, RTBDN, DCX, IL11, SLC1A4, NSMCE1, CDK16, YARS1, FN1, GALNT10, ATP11A, WDR43, ZFHX3, KCNE1, SLCO1B1, TMEM132B, LRRC56, C15orf40, KANSL1, SPMIP4, CBLN2, SYT2, GUCY1A2, FSIP2, NLGN4X, KDM2B, F8A1, PSME3IP1, XKR7, SDHA, DNM1L, ZDBF2, SOX11, VAT1L, CFAP184, GALNT8, SMIM10L1, SPRN, GNA11, ZNF765, GCOM1, SLC2A13, MAGEC3, TIMELESS, PSMD9, VSNL1, MMP20, PXDNL, P2RX7, C12orf57, PAK3, COL4A5, KCNQ2, UTS2, POLR2L, ZNF554, PDXK, COBL, RPL3, SCN9A, PDK3, SUDS3, TMEM164, C1GALT1, TPBG, RPL37, RSPH3, CX3CL1, ATP8B3, CRCP, PABPC5, CHST3, SHOX2, MPLKIP, PCDHA4, DNAL1, SLC15A4, EPPK1, TAB2, CLEC7A, DNAJA4, PLAGL1, NHSL3, ZNF730, RPS2, PRICKLE1, TNPO1, GAPDH, ABCB8, AKAP13, SPOPL, IGF1R, IL37, ATP6V1G2, SLC25A3, CRAMP1, TMEM263, SMIM26, GLYR1, SEMA4G, ZNF718, RTP5, CERS1, PARP1, GOLGA6L10, ZFYVE1, NCKAP5, SERPINA9, TNR, ARHGAP28, TRIM4, TRIL, SERPINI1, WNK1, CCDC169-SOHLH2, NPIPB3, PTMA, FCGBP, PTTG1IP, CD36, ZNF701, KIF3B, ATP1B3, LMAN1, CCDC38, STAB1, LRPAP1, COL2A1, USP8, GOLGA8B, TNC, HAS3, MCF2L, ZNF254, PCDHB15, DNAJC25-GNG10, ZNF615, UBA1, TFPT, ELP1, PLXNA4, CHORDC1, LYAR, HEATR1, MYH14, ARB2A, ZFX, SSTR1, LYL1, ZNF585A, CHD1, ABCC5, NAPB, PRRC2A, NCOR2, FRMPD3, ZNF714, ADAM23, NUPR2, CFAP263, TRIM6, SLC6A17, OSGIN1, USP11, BLTP1, NHS, SGO2, MYO5A, SEC63, ZNF177, WIPI2, RFPL3, ASXL1, SYNJ1, ALOX5AP, GRPR, ALDH1L2, ARMH4, DDX18, CACNA1H, H2BW2, KLHL8, XPO7, CDSN, DLST, COL18A1, TKT, BCAT1, OBSCN, TNFRSF9, RTL9, SLC6A6, PLAGL2, ZNF211, ZNF140, JPH4, IPCEF1, MC1R, ZNHIT3, UPK3BL1, TP53AIP1, SHISA6, ATOSA, ZNF429, GRIN3A, GNAT3, LGALS8, LDLR, CYBA, SV2C, ZNF229, PRPS1, PPARGC1B, IL7R, RESF1, PPP1R12B, SH3KBP1, CEBPZOS, GALNT15, SRP9, UTS2B, REPS2, YWHAE, NCAPD2, ZRSR2, ZNF286A, ABCD2, AKR1A1

Column: NIHMS74832-supplement-Supplementary_tables_12-24.xlsx-14-sQTLs-HGNC_symbol
Caption: method18 we detected 3,778 genes with expression-modifying genetic variants, termed eGenes, at FDR 10% (**Supplementary Table 12**)
Genes (1583): FRMD3, ZNF180, GPR173, ZFAND4, ZNF875, EIF3E, MRPL30, CNR1, TRAPPC6A, CUL3, NDUFS5, ACSF3, MGAT1, ZNF638, ATP13A2, HERPUD2, MAN1B1, TMEM216, POLE, HDAC4, KLK10, ANKRD36, DYNC2H1, CFLAR, DKKL1, ANKEF1, NENF, FOXRED2, UBE2I, EXOSC9, ZNF160, TTBK2, TMEM87B, HPCAL1, RBBP5, TRAPPC6B, PAM, NAT14, CDK20, DNALI1, MTHFD2L, GUF1, BATF3, NDUFB1, MPND, PTGES3L, FIG4, FEZ1, MRPL37, CEP290, GLCE, ZNF211, CD151, PHGDH, IRAK1BP1, H6PD, EFHC1, SNURF, FSD1L, ERO1A, TRMT10B, CAMK1G, PGPEP1, RALGDS, NAE1, MSH3, MMD, NRF1, CPOX, MTMR2, GCDH, KLHDC4, ATG10, PKIB, NCAM2, VOPP1, VPS26A, CEACAM21, SYT3, CCDC57, SLC19A1, ADAMTS7, CCZ1B, TAF2, FZD6, GALC, CYP2R1, ZNF234, BRF1, POLR2G, CCDC15, STAT6, RPTOR, SPATA20, RHCE, SNX11, NDUFB8, USP14, MIPOL1, MIOS, MKI67, SCAMP3, ORC1, GSKIP, DOC2B, PYROXD1, SYT9, TMEM128, ASL, GMIP, SVOP, DNAAF5, DEPDC1B, POLI, RABL2A, HGS, ZNF429, C2orf76, MKNK1, JUP, ZNF793, MCM10, THOC5, TRMT61B, SPATA7, RNF185, BDP1, SDF4, ETFRF1, C12orf76, MMS19, PHTF1, RRP36, TES, GAA, LSM8, KIAA0753, ZNF880, QSOX2, POC5, NELFCD, CFAP69, PLXNB2, TMEM126A, FLOT1, SFSWAP, ARHGAP19, DCUN1D4, VPS13A, SH3YL1, MROH8, HNRNPK, ASTN1, ARHGAP22, NUDT2, RBM28, ERCC1, NADSYN1, RPP14, SPECC1L, PSPH, GALNT8, COX11, MTMR7, ZNF155, FANCA, COPE, ZBTB1, NDUFV1, ANGEL1, DAP3, TSGA10, MED1, BZW1, ANKRD6, CPNE1, TTL, TMEM175, SLC52A2, BIN3, PGAP3, ALG1L2, CPLANE2, RAF1, INPP1, CAMLG, RHOBTB3, SDR39U1, STARD3, RNPS1, USP36, FAM187A, GPANK1, ARF1, LYSMD4, ZNF544, UNKL, ACP1, SORBS1, LY6H, MFN2, NAA60, SETD9, PPP2R3B, TFB2M, TOMM40L, GTF3A, NOTCH3, AKR1A1, THUMPD3, NT5C2, EXOSC3, SCD, SENP7, EIF5, PSEN2, PLEKHM2, HABP4, FKBP5, CECR2, MRM2, ACTR3B, TNFRSF25, TCOF1, MRPL23, SMAD5, MIS12, TAMM41, FAM107B, GALNT13, KPNA5, KCNQ2, ANP32E, PABPC1L, WBP2, MBNL1, CFAP206, EXO5, ZNF681, FANCI, VASH2, ERI1, AKR1E2, LCMT1, ILK, UAP1, PIK3CA, TDRP, TM2D2, ZFR2, PLTP, HAUS2, ADARB2, RNF14, C2orf92, NHERF2, RTBDN, SYT1, STYXL1, PARK7, RIC3, EIF3F, DCXR, AIG1, CEP104, RPGRIP1L, METAP1, EIF3B, TMEM131L, TVP23A, TULP4, COL27A1, MTCL1, PIK3C2B, NUP42, BTN2A1, ABHD11, CDON, CARS2, GSTP1, LIMCH1, WASHC2C, RNF111, C6orf118, PPIL3, ATP1B3, SLC24A3, NMRAL1, TDRD7, PDF, LYPLAL1, MZT1, BRAT1, EIF2AK4, P2RX5, ENC1, PTPN2, HLA-DMA, NAB1, NME1, GRIA4, DKK3, NPDC1, ZSWIM7, RAD9A, HSPBP1, PRPF18, SNX19, PAAF1, PRIMPOL, FKTN, RNF7, SLC9A3, MSTO1, FBF1, POM121C, AP1M1, ALKBH2, PPIE, ZNF584, CDC26, OXNAD1, PPIP5K2, POLL, ST6GALNAC4, ATG4C, DNAJC14, DTWD1, CAPN1, SNCA, CDK11A, NRG2, USP20, IKZF5, GSTM1, TCF25, MORN4, CCDC198, HINT1, MPV17L, SLC3A2, TVP23C, ZNF552, ALG6, FAM114A2, ZDHHC4, TRPC4AP, ZNF623, LRRN3, SMIM8, GOLIM4, CCDC9, ZNF641, INPP5K, GDE1, CARD19, TFDP1, ATR, CEP170, PHLDB1, ZNF138, TMEM176A, ABCA7, ZC3HAV1, IRF3, DEMA1, PIGG, DZANK1, COA1, ERLEC1, ZBTB48, ATRIP, B4GALT7, WDR73, CFAP119, DPY19L2, GRB10, ZNF202, GNS, NT5DC2, TRPV1, PCMTD1, DEPDC5, GALNT17, TXNL4A, PARP2, ODAD2, MMP10, MRPL21, UTP23, HLA-C, AZIN1, ULK3, BCORL1, SH2B1, FARSB, BOD1L1, PKIA, YY1AP1, PCBP3, LRRC75A, OPA1, TIA1, MFSD12, CANX, GGA3, MYRIP, TBC1D2, NSMCE1, TXNRD3, PRKX, XYLT1, NEK3, NME7, AIRIM, ONECUT2, HES4, DCAKD, DMAC2, RBM19, SNX16, DYNC2I1, GABRR1, PIGQ, ZNF500, CAB39L, ZNF226, PISD, PXYLP1, TAS2R14, POLR2I, RAMAC, CHST1, CALU, BRK1, ELP3, DELE1, OS9, PRKCD, AVPI1, ZNF562, NOB1, MADD, TTLL5, EPHA3, LRRC23, HEG1, WDR90, THBS2, ARHGAP33, SFXN2, COG6, CUL4A, SIRPA, ADAMTS13, ECEL1, AMN1, NCOR2, ZNG1A, UTP6, ALG11, CGREF1, ZNF443, ZNF738, MTDH, PDE5A, TTC8, NCOA6, GNG4, SCRN3, RPL17-C18orf32, DHX37, ARHGAP29, HIVEP3, CCDC74A, APIP, WAPL, NBEAL2, MTERF4, WWP1, PTGR2, ARMC2, METTL2B, BANF1, SGSH, MSRB3, FUZ, MEAK7, TTLL1, TPGS2, WDR86, RTEL1, ZNF428, CEP63, ZNF589, PRKRIP1, PPIG, PXDC1, CDK10, CFAP410, CNN2, LINS1, RRP12, STXBP4, NADK, CASP3, COX15, TFIP11, TMEM229B, ODF2L, RABEP1, CPS1, HEY1, SFXN4, ATP2B2, BDH1, CAMTA1, R3HCC1L, CD164, ENDOV, SLC68A1, HEMK1, CFAP263, SEC61G, CCDC92, PARL, C2CD3, MBD5, LMF2, FBRSL1, VAMP1, THG1L, VWA8, RPS9, SPOPL, PTPN5, EIF6, UNC5A, SNAP91, RPH3AL, ITGB1BP1, ST3GAL1, ARL16, DYNLT1, PTPRN2, NUBP1, DDR1, LARS1, HSPA14, PSMD13, PDE4A, UCHL3, ZNF284, SCN3A, CCDC66, RPS6KC1, PIGP, MAP9, STK38L, ERC1, CYREN, CFAP97, ACYP2, TDG, ZNF506, NUP50, INTS4, VPS28, HMGN4, LARP7, TANGO2, LCTL, NSUN6, CRELD2, TRDMT1, OBSCN, ARSG, RPS15A, RMDN1, GXYLT1, PRKAR1B, IRF7, ABCA8, FAIM2, EMSY, HFE, SFXN5, WDR27, COL18A1, CTPS1, EXOSC10, DVL1, UBE3A, FNDC4, ATXN2L, ANKRD24, HPS1, CRLS1, THNSL2, WDFY4, SNRPD3, EIF4ENIF1, ABCC1, YIPF1, MAN2C1, TSPOAP1, BAG6, CCDC107, MRPS10, PTP4A2, RBM6, PLEKHA7, NT5C, XRRA1, C8orf82, TOR3A, SLC4A2, ALG8, RMND1, MEGF8, MCM3AP, MITD1, CTC1, SULT1A1, HS6ST1, PAXX, YBEY, CBY1, MAPDA, IFT122, IGHMBP2, GBP3, MRTFB, RECQL4, CFAP44, ANKDD1A, PCM1, PIGX, MLH3, CASKIN2, NCOA4, STK33, CEP131, RABGAP1L, RWDD3, ISOC2, MPPE1, COPS3, PKN2, COMMD4, TNIK, WIPI1, TIMM10B, LRRC37B, TRIM26, PRKCSH, ZDHHC16, GABRB3, C4orf33, ORAI2, TAF1C, MICAL1, SPATA2L, ST7L, DLG5, ILRUN, CDHR1, NBEAL1, TLCD5, NUP54, BLVRA, NAPRT, ZNF81, FIRRM, PTGR1, ZDHHC11B, MRE11, SLC25A26, LCA5, AFAP1L2, GRIN3A, ALDH3A2, SFXN3, FHIP2B, SMPD1, HSD17B12, ZNF606, BTN3A1, UQCRH, PREPL, TMEM129, ZNF639, MAPK14, BEX1, MLXIP, ADGRG1, RSRP1, P2RX4, PPP2R5E, IFI44L, CALCOCO2, FABP6, EXT2, KYAT3, KLHL18, INSYN1, CSDC2, BBS9, TYW3, MFAP3, DGKE, LYRM4, FRAS1, SUZ12, RUVBL2, FAM32A, ZNF121, ZNF692, ATOSA, MLST8, FRMD7, ZWILCH, NUDT17, POLR2D, OTUD3, PRAP1, APC, DPP7, DSTN, DGLUCY, POLR1D, COX20, NDUFAF8, GCNT1, CERS6, ANKRD9, PHOSPHO2, PAPSS1, PROCR, ANOS1, EMID1, AFTPH, PMF1, GIGYF2, PSMG4, SGIP1, PYGL, ZFTRAF1, CAST, RNF149, NFU1, NDUFA8, M6PR, PSME2, WAC, PLXNB1, MRPL55, SIRAL2, PLEKHM1, CCDC91, RABGGTB, PROSER3, TRIM13, CYP2D6, DENND3, ASAH2B, FAXDC2, PRPSAP2, PPIL2, PTPA, ST20-MTHFS, STXBP2, SLC35E2B, DPF1, SEMA6C, CYP4V2, SURF2, SELENOI, APTX, INPP5E, RASSF4, IFI27L1, FUCA2, IST1, IQGAP3, STPG1, MVK, FANCL, CHD1L, DECR2, R3HDM1, SLC38A9, HAP1, MRPS9, TAF1B, MEGF10, TNFAIP2, GSDMB, SMUG1, MAPK12, TYW1, GOLGA6L7, UBE2V1, ZNF24, ZFAND2A, PPA2, APOBEC3F, MIA2, NAA35, DPH3, MXRA5, NQO1, HEATR3, SVIL, SLC25A24, SLC38A12, MOB2, ACO1, IQCB1, STING1, SRP72, TMEM230, P4HA2, MCM9, ZNF232, ZNF891, TRIOBP, MIPEP, SAXO4, MPP2, SLC25A32, RAB27B, ZNF75A, PPFIA4, SCARB1, EFNA1, ZNF791, ZNF117, CNOT6, SPART, WNT4, PHC1, ADAM15, TMEM120A, PDHA1, LARP1, ZNF774, TSEN15, RPS6KL1, ZSCAN21, CCDC82, PRKD2, ADCY1, KNDC1, ZNF329, IVD, KHSRP, MEF2A, ZNF568, ERICH1, P3H4, RAD52, CHRNA3, ZDHHC17, SLC35G2, COL26A1, IFT88, UBE3B, KPNA1, EIF2A, GXYLT2, MYO18A, MRPL40, PCNX4, NUCB2, RASAL2, HACL2, DNAAF4, IL17RA, FXN, KCNMA1, EEF1AKMT1, PXK, LAMTOR4, NFS1, TFB1M, BACC1, COPS8, PLEKHA1, SLC20A2, ZNF418, JMJD7-PLA2G4B, KCNT1, VRK1, SIRAL1, REPIN1, RPLP0, RGS17, PKNOX2, ALKBH3, RYR3, COG7, OSCP1, TAC1, MORC2, OXLD1, LAMA5, GLYATL2, FLVCR1, HLA-B, GNL3, ZNF283, PIBF1, ZNF512B, TMEM263, MAPK8IP3, NAP1L4, CNDP2, RNF181, EXTL2, HPS4, ETV4, ZNF30, IGF2BP1, FRS2, SLC39A13, SPATA33, HFM1, PSMF1, CHKB, SLC1A4, ANKRD36C, IFT38, DYNC2I2, ZBED11, FBXO7, ZNF480, OPTN, ACBD4, ZRSR2, ASAH1, C1orf54, R3HDM2, DRAM2, FRMD4A, MOK, THADA, FAM177A1, MAP1LC3A, PSD2, RSPRY1, MRPL32, SAR1B, ATP5PD, SYNRG, ZNF528, SRRM3, DGCR6, ANKRD36B, RPL14, ARL6IP4, CDC42, CHMP7, DENND2A, BEND5, PNKP, ZFYVE27, DCTN4, RPL8, ADGRB2, LGMN, RDH13, POLD3, PTDSS2, PPP1R1C, FBXO34, ARFGAP3, NARF, UQCRQ, RPS6KA2, NUP98, LMBR1L, CCNA2, PMFBP1, MAP3K10, CAMK2D, CXADR, ATP5MC1, ATP6V0A2, INTS12, SPECC1, ZNF320, ZNF614, GPR155, TBC1D31, ABHD12, LARS2, DBT, CYP2C8, TRIM37, CCDC3, DDX11, RRP8, CLYBL, RHEBL1, GFM1, ING1, SLC25A51, SERHL2, SAT2, ACADM, TPP2, DGCR2, ERO1B, MED17, MUS81, SPAG16, SLU7, FAM204A, TAF6, ACSM6, RPL31, RER1, SFI1, PSMG1, UROS, MRAS, NUP88, STK38, ERLIN1, ZNF783, NME6, TNFRSF1A, TMEM255B, POFUT3, CARD8, EMG1, PGLS, STRA6, TMEM259, TRPT1, TFG, LEMD1, MSANTD3, RPS6KB2, BKGD, ZNF577, NDUFAF1, SGO2, SLC10A7, CDC7, CDHR3, MAP2K6, SNUPN, MAP4K5, FRA10AC1, PLEC, ZNF619, HLA-A, BEGAIN, PAK1, CRYBG3, RHOC, SKA3, CBS, DUSP18, LPIN3, ORC4, WDR1, PRMT7, RBM23, NPHP3, NECAB2, MRPS34, GOLGA5, VMO1, ZBED8, TYMP, GRK3, RPAIN, QRSL1, ARPP21, FKBP7, RET, SLC12A5, C6orf62, NUDCD2, OMA1, MMAB, GLRX3, ZNF79, COL15A1, GCAT, G2E3, SRA1, NAA20, CCDC93, CARMIL3, RBM25, ZC3HC1, CDC16, LSS, DCLRE1B, OFD1, FLOT2, ASGR1, RAI1, FCHO2, LRRN1, FASTKD4, C20orf96, ZNF212, CEP70, ABCC5, LRRFIP2, TTC3, AIMP2, EBP, SKA2, METTL3, SLC16A9, BIVM, AHCTF1, APLP2, AKAP1, MRPL11, COMMD6, FBN3, TARS3, EXD3, CA11, CEP44, TTC32, ABCD4, SP3, EOGT, ITPKC, AKAP11, NOL10, NT5C3B, FSD1, SLC2A8, TRIM58, OSGEP, FECH, DRC9, CPNE7, TCEAL7, ANKS1A, SNX4, TMEM176B, USP53, IFT57, TBC1D32, ELFN1, ZNHIT1, CXXC5, KANSL1, FDPS, NMD3, SLC4A3, DIDO1, ZNF221, UQCC1, DYRK1A, MTNAP1, PKD1, BRD2, RBBP7, SERGEF, TMEM53, IFRD1, TTC19, MTMR3, HNMT, SLC67A1, NDUFAF5, PMS2, CDHR2, CNGB1, CHLSN, THRAP3, SMIM19, SLC17A5, VDAC2, ZNF415, USP8, ZNF718, XPNPEP3, UPF3A, RPP40, RPAP2, CCHCR1, TVP23B, FBXO8, TMEM18, RBMXL1, VARS2, KIAA0586, ATXN3, TMTC4, INTS8, SMIM26, RPLP2, LY96, DHX57, ZFYVE19, CSAD, SLC12A8, SEMA6B, ZNF177, WSB1, CD46, DAGLA, UBAP2, RPS14, KMT5A, ROBO2, CCDC74B, CCDC32, SPG7, ACSL3, GCFC2, ZNF391, POGLUT1, IFNAR2, SETD4, LPIN1, CD163L1, CREB3L2, CMTR1, C2orf80, PPP2R2B, SGSM3, ZNF333, ARIH2, ELOC, DOCK7, PRKAR1A, DNM1, TTC12, MST1, WASHC3, PYCR3, DHRS12, RNF103-CHMP3, ARL2, HMOX2, ARHGAP23, MTHFR, KNOP1, CTBP2, TMEM63C, IFITM1, SIDT1, ANAPC13, CAPRIN2, ASRGL1, PSPC1, FAM161A, KRABD5, CHURC1, C1QTNF6, ERI2, KHK, ZNF749, FBXW8, INPP4A, KIF3A, ATPAF1, GTPBP10, ZNF286A, DGKA, STK36, ERCC8, CEP78, NR5A2, ACTR1B, MIGA1, MMP24OS, ATG101, SIPA1L2, MACROD2, ZNF83, KLHL24, ZNF730, SAMD4B, SLC35D4, SEC14L6, EI24, SLC44A3, BCAP31, OGFOD3, PEAK1, ENAH, TXNRD1, CAMK2G, TCAF1, MRPL43, CERS5, AMACR, HAGH, PLD2, SPDL1, SRP14, PTPRD, HDAC7, NOM1, STK4, TAF9, FAM221A, RGS14, MRPL10, CSNK1E, CCDC125, MGRN1, SMC2, TCTN2, SLC35B3, POMT1, UBL3, ENO3, TBC1D5, SETDB2, NDUFAF6, EOLA1, ZNF85, CACNB1, BRD3, RELCH, SIRT5, ACHE, ANTKMT, FBXO42, DROSHA, ATP5PF, POMZP3, VKORC1, ZSCAN12, EXOC6B, NEU3, PTCHD4, RNH1, ZNF761, GATD1, POLR1H, NUDT14, UVSSA, INO80, PIN4, HELQ, MZT2A, C11orf24, HS3ST2, BSG, ZSCAN26, UNC50, MGAT5, METTL13, CYP2D7, ZNF789, SLC75A1, RBM11, ZNF419, RNPEP, SPATS2L, PACSIN3, DYDC2, DCAF8, KCTD15, ETFA, TBC1D7, C9orf72, AK3, ZNF665, DENND1B, TMEM91, SEC14L1, SNRPN, FBXO25, ZFYVE21, POT1, ADAR, CEP57, TMEM161B, ELP2, EDA2R, SLC29A2, YWHAB, GOLGA8B, CNNM2, CYRIB, DUS4L, PREP, PDPR, HLA-DQB1, OBSL1, CMC2, TMCC2, MYOM2, AGAP1, PIGF, CMTM7, ACSF2, ATRNL1, HDHD5, VCPKMT, POLB, U2AF1L4, NARS2, KCNT2, TSPAN17, C2orf15, PIGBOS1, NMRK1, GTF3C6, MFF, RBAK-RBAKDN, TOR1AIP1, PHIP, ZNF69, MIER2, PMS1, CRHR1, MTG2, SHISAL2A, TNRC18, UPRT, RGS5, PIDD1, TBC1D23, FASTKD5, CEP164, RPS6KA6, MPHOSPH9, TSPAN18, RBIS, PTOV1, DBNL, RNF207, MZT2B, SLC39A11, TM7SF2, SLC38A1, YJEFN3, TDRKH, LDAF1, EPDR1, CPSF1, SEZ6L2, NME4, SCAPER, WNT3, B3GAT3, ALDH4A1, SLC36A1, RNF8, C1orf174, ZNF223, IQCC, EPCIP, RPS10, WARS1, PDIA2, SPRED2, NIPAL2, STEAP3, AKR1C2, CWC27, ZNF587, ARMC9, UQCC6, TUT4, MVD, LRRC49, MLF1, TRAPPC12, TBC1D10B, TMEM231, SPIRE2, MUTYH, ZNF266, SMARCA4, TRIM65, TPR, MTUS1, ZFAND1, AP5Z1, LDLR, B3GAT1, MRPL36, NCALD, PDCD2, DDX51, NALCN, HEATR5A, MAPK11, PILRB, DUS3L, PRPF6, BPHL, SEC16A, TSC1, CCDC169, CDADC1, PRTG, NDUFAF7, PBX3, IDUA, FIGNL1, DNAJC18, PCTP, NKAIN4, OSER1, TIAM2, NIT1, ABCB8, REXO1, KANSL2, SPRN, HIBCH, SNRPB, ELMOD2, ZNF816, SCD5, CERS4, ZNF605, MRPL52, LRRC27, THEM4, SUPT5H, WDR18, TRIO, RABEPK, NCAPG2, DNAJC21, SEC31B, CENPU, NAA38, MTCH2, H2AZ2, MICALL2, MTHFSD, RPE, MKKS, PCGF3, ZNF141, ITPA, LEPROT, DYNC1H1, PDXK, TRABD2B, C19orf47, NME2, COA8, ATP6AP2, FGF11, ETV1, TGOLN2, ZCCHC14, RANBP2, NQO2, POLD2, DGCR6L, ETFDH, MTFP1, DYRK3, MYO19, FNDC10, ATP11A, RSU1, PSMC5, C9orf78, PLCB2, AGRN, TMEM130, NSUN4, PEX5, MRPL27, SRP9, PIEZO2, AACS, DDX39B
